Paper: PMC5757860
Source: Rummagene, which extracts columns of genes from supplementary tables. Genes are given as human symbols even where the study used another organism, and not in the table's order.

Column: mv-v23-1048.nxml--Genes
Caption: ten genes in total have thus far been reported as associated with high myopia (**Table 5**)  Genes suggested from exome sequencing studiesZNF644P4HA2SLC39A5SCO2LEPREL1LRPAP1CTSHOPN1LWARR3BSG
Genes (30): CLIC2 PDZD2 PRRG3 GAB3 CDH12 LUM IRX1 CLUL1 TMLHE RRH CTNND2 CDH6 GOLPH3 ZFR SAG TENT4A MYL12A IL9R FUNDC2 CCT5 CNGA2 IRX2 RAB39B SPRY3 CDH10 GPR50 BGN DGKD CTAG2 VBP1

Column: mv-v23-1048.nxml--Gene
Caption: ten genes in total have thus far been reported as associated with high myopia (**Table 5**)  Genes suggested from exome sequencing studiesZNF644P4HA2SLC39A5SCO2LEPREL1LRPAP1CTSHOPN1LWARR3BSG
Genes (10): SLC39A5 ZNF644 P3H2 LRPAP1 ARR3 BSG OPN1LW CTSH SCO2 P4HA2
